Paper: PMC6250808
Gene lists read by software from the paper's tables and supplementary files (Rummagene). Names were converted to human gene symbols, whatever the organism studied; row order is not kept.

Column: bsr-38-bsr20180958.nxml--Group
Caption: listed in Table 2 were calculated and the top 20 genes were listed in **Table 3**  Degree and k-core of the top 20 genesIFN-γIL26TLR3PRKCQIL17ACDK1TLR4CD274CXCL1BRIP1TNFSF10CD209RRM2SOD2FANCISELEIL19CCNB2CYP7B1CHEK1
Genes (64): ACSL4, AOX1, ATM, ATR, BRIP1, CASP8, CCL20, CCL4, CCL7, CCNB1, CCNB2, CCR1, CCR5, CD209, CD226, CD28, CD3G, CD80, CD86, CDK1, CHEK1, CTLA4, CXCL1, CXCL10, CXCL11, CXCL2, CYP7B1, EIF2AK2, FANCI, FAR1, FOS, ICOS, IFIH1, IL12B, IL12RB1, IL17A, IL19, IL1RAP, IL26, IL6ST, IL7R, JAK2, NOS2, NTS, PDCD1LG2, PIK3CG, POLK, PRKCQ, PTPRC, REV3L, RIGI, RRM2, SELE, SH2D1A, SOD2, STAT1, STAT4, TLR1, TLR3, TLR4, TLR6, TNFSF14, TNFSF8, UBE2T

Column: bsr-38-bsr20180958.nxml--GENE
Genes (19): BRIP1, CCNB2, CD209, CD274, CDK1, CHEK1, CXCL1, CYP7B1, FANCI, IL17A, IL19, IL26, PRKCQ, RRM2, SELE, SOD2, TLR3, TLR4, TNFSF10
